Paper: PMC13779824
Gene lists read by software from the paper's tables and supplementary files (Rummagene). Names were converted to human gene symbols, whatever the organism studied; row order is not kept.

Column: msag280_supplementary_data.pdf-5-Genes
Genes (12): NARS2, MALRD1, RPN2, NGDN, RIMBP3C, SEC24C, RRM1, ADK, SLC25A13, MAS1, SLC28A2, SLCO1B3

Column: msag280_supplementary_data.pdf-8-Unnamed_2
Genes (18): SUCNR1, ANKRD28, YTHDC2, MAP3K5, TMOD3, ALDH1A2, MTFR2, FAM193A, SLC38A4, CFAP20DC, PDE7B, ZNF680, ROBO2, LRMDA, LINGO2, NAALADL2, BRD10, UNC13C
